Source: Rummagene, which extracts columns of genes from supplementary tables. Genes are given as human symbols even where the study used another organism, and not in the table's order.

Genes (10): BCL2, OVGP1, SGK3, ATP2B1, RAB25, SNPH, MAP3K3, PTK2B, MAP4K2, CDC7
Column: etm-12-03-1741.nxml--Gene_name
Caption: genes used for qPCR were designed with primer express 2.0 and are listed in **Table I**  Gene names and polymerase chain reaction primer sequencesBCL2PTK2BMAP3K3MAP4K2CDC7SNPHRAB25OVGP1ATP2B1SGK3

Paper: PMC4998215
